Paper: PMC8740296
Source: Rummagene, which extracts columns of genes from supplementary tables. Genes are given as human symbols even where the study used another organism, and not in the table's order.

Column: Table1.DOCX-0-Name
Caption: Click here for additional data file
Genes (6): AMBN, ODAM, MAPK10, ENAM, AMELX, AMTN
